Paper: PMC10782173
Source: Rummagene, which extracts columns of genes from supplementary tables. Genes are given as human symbols even where the study used another organism, and not in the table's order.

Column: main.nxml--mg_100_g_DW
Caption: The legends in **Table 2**  Composition analysis of anthocyanidins in fruit and pomace of small berries.The legends in Table 2 are the same as those in Table 1RERPomaceMULBLABLUBLCMIX
Genes (5): CXCL13, IK, MIXL1, TRIM37, ZMYND10
